Paper: PMC13663717
Source: Rummagene, which extracts columns of genes from supplementary tables. Genes are given as human symbols even where the study used another organism, and not in the table's order.

Column: jitc-14-10-s001.xlsx-Supplementary_table_1-Supplementary_Table_1_Hypoxia_and_glycolysis_gene_signature_genes
Genes (49): GPI, ANKRD37, ANLN, TPI1, TUBB6, LDHA, P4HA1, HILPDA, TUBA1B, YKT6, CDKN3, CORO1C, SLC16A1, MCTS1, PFKP, MRPS17, ESRP1, BNIP3, MIF, ALDOA, DDIT4, PSRC1, MAP7D1, KIF4A, SHCBP1, ADM, NDRG1, ENO1, SLC2A1, CTSV, HK2, PSMA7, VEGFA, PGAM1, MRGBP, CA9, SLC25A32, SEC61G, LRRC42, GAPDH, CHCHD2, MRPL13, UTP11, MAD2L2, ACOT7, KIF20A, MRPL15, TUBA1C, PGK1

Column: jitc-14-10-s001.xlsx-Supplementary_table_1-Unnamed_1
Genes (30): S100A9, CXCL8, ADM, TEAD4, BMAL2, PGK1, PLK1, ERO1A, MTHFD1L, EPHA2, ORC1, CDC20, CA9, ENO1, SLC2A1, PLAUR, PDK1, BAK1, B3GNT4, CDCA2, GSTP1, PFKP, TPI1, LDHA, GAPDH, SLC16A3, TUBA1C, FOSL1, CDCP1, CEP55

Column: jitc-14-10-s001.xlsx-Supplementary_table_3-Unnamed_1
Genes (143): ASGR2, RYK, SFTPB, CFTR, CTNNB1, TMC5, HPS3, CYP4F3, GFAP, F12, DEPP1, PPP1CA, GCKR, COMP, MRPL33, AMBP, SFTPA2, ANO10, FGL1, C4BPA, ZFAND5, CYP2C18, ANKRD40, MLH1, VTN, ALDOB, CFHR1, PLG, PKP1, CYP4A11, PROC, MRM2, FGG, GBE1, KNG1, CYP4B1, LRRC15, CYP3A4, C14orf119, PLCD1, ARMCX3, GLYATL1, CEP290, ANP32A, AK2, CP, HRG, GC, CYP2C8, NPHP3, SLC2A2, ITIH1, ITGB6, CYP2E1, APOA2, TMA7, CCL21, LBP, APOA1, NR1I3, SLC38A4, APOH, DPYS, CFHR3, ADNP, NDUFA11, SFTPA1, PCK1, ASS1, ELF3, GABARAPL2, APOC3, HAL, CREB3L3, ATP5MJ, BHMT, CNOT10, ABHD5, EBLN2, SERPINC1, GLB1, MASP1, IGFBP1, CYP2C9, VCPKMT, LEPROTL1, ACTA1, F2, ADH1A, KRT7, CHAC2, SERPINA10, CLEC3B, A1CF, GCGR, ABHD10, APOB, FYCO1, HABP2, MUC1, AHSG, ACVR2B, ZNF445, KCNJ13, GRB2, FGA, KRT10, ADH4, AOX1, FGB, PEA15, FLG2, CAPN6, HPD, ING1, MRPL20, TRIM29, CHMP4A, PSMG3, KRT5, STRN4, PI16, TMEM127, TDO2, ELK3, ACSM2B, APOF, UGT2B15, SPCS1, PFKFB1, CXCL14, ARL13B, ALB, HAUS3, GID8, SLC25A47, ITIH2, SFTPC, CRP, PNMA1, AGXT, COL17A1, COX17
